Source: Rummagene, which extracts columns of genes from supplementary tables. Genes are given as human symbols even where the study used another organism, and not in the table's order.

Genes (10): GCKR, BMAL1, IL6R, NLRP3, SERPINA1, APCS, HNF4A, TOMM40, HNF1B, NECTIN2
Column: biomedicines-12-00807.nxml-Table_3-Nearby_Gene

Paper: PMC11047998
